Paper: PMC11391178
Gene lists read by software from the paper's tables and supplementary files (Rummagene). Names were converted to human gene symbols, whatever the organism studied; row order is not kept.

Column: br-21-05-01848.nxml-Table_I-Mutated_genes_identified
Genes (8): UNG, CDCA7, STAT2, IL17RC, GPSM1, IFIH1, ELANE, TYK2

Column: br-21-05-01848.nxml-Table_III-Gene_ID
Genes (15): IL17RA, ELANE, IFIH1, CDCA7, PIK3R4, NLRP12, STAT2, TYK2, STAT1, GPSM1, IL17RC, TNIP1, UNG, MBL2, CARMIL2
